Paper: PMC13241834
Gene lists read by software from the paper's tables and supplementary files (Rummagene). Names were converted to human gene symbols, whatever the organism studied; row order is not kept.

Column: CPR-59-e70148-s003.xlsx-merge_markers-Unnamed_0; CPR-59-e70148-s003.xlsx-merge_markers-gene
Genes (124): FAF1, SLCO3A1, MT-CO1, ASH1L, ENAH, ARL15, EPHA6, WNK1, HSPG2, LAMA5, DDX17, DOCK5, CLU, VAV2, BCAS3, RABGAP1L, MT-ND5, NLGN1, GPC6, GSK3B, FHIT, NFAT5, POLA1, SLIT2, MT-ND3, ACTB, STOX2, MT-CO3, CRTC3, KYNU, DTNA, MT-ND4, ARID1B, SND1, AHNAK, CREB5, PRKG1, AFF1, SPTBN1, DST, RPS2, HDAC4, TMEM178B, LIMCH1, PTK2, GMDS, AKAP13, CMSS1, ROBO1, DENND1A, FOXP1, FTH1, EGFR, ATP1B3, CDYL2, CPS1, PTPRG, AUTS2, PBX1, LIFR, PLEC, TEAD1, NCOR2, CMIP, MAP7, SDK1, ADK, IMMP2L, LPP, ZBTB20, PLCB1, SMYD3, MT-ATP8, MYCBP2, KANK1, CNOT1, MYO1E, HNRNPC, RAB7A, MT-ND4L, DNAH14, CUX1, ANKRD11, IQGAP1, ADARB1, MAGI1, TRIO, EEF2, GNGT1, WDR70, CD55, DENND5B, MT-ND2, IGF1R, KMT2C, COL5A1, NFIA, HERC4, RAD51B, PDE4D, BASP1, COBL, JMJD1C, WWOX, PLS3, SIPA1L1, RORA, PDE10A, TBL1X, SPEN, GAPDH, NHS, EXT1, MT-ATP6, MSI2, MT-CO2, SLC7A5, PDE3A, ARID5B, SYNE2, AMOT, MT-CYB, AKT3, CDC42BPB

Column: CPR-59-e70148-s003.xlsx-H_control_markers-Unnamed_0; CPR-59-e70148-s003.xlsx-H_control_markers-gene
Genes (424): PODXL, MT-ND4L, KIRREL1, PBX1, COL4A2, SVIL, RAD51B, TNPO1, ROBO1, NCOR2, ROCK2, PICALM, CDC42BPA, DAG1, HS6ST2, MTCL2, LTBP1, ASXL1, CSGALNACT1, FANCA, GLI2, DOCK3, PDE4D, OSBP2, EEF1A2, PDE8B, L1CAM, TRAPPC9, LRP1B, PHLDB2, MKLN1, NCOA3, MSN, PACS1, GNAS, DSP, GMDS, ANKH, LRMDA, PPM1H, RBMS1, PC, CMIP, MPRIP, PRKG1, GTF2IRD1, SLC16A6, THRB, CREB5, WWC2, TEAD1, AMOT, AFF1, GDA, FHIT, COL12A1, PTPRG, FOLR1, CALD1, ZBTB20, ATP2B4, SOAT1, CUL4A, MT-CO1, RASSF8, EFNA5, RCOR1, TSHZ2, DENND5B, POLA1, HIPK2, MAP7, NIPBL, BCL9L, CCN5, ANKRD11, SLF1, FOXP1, C1QTNF6, CAMK1D, RDX, CACNA1D, LATS2, PHF20, CNOT1, GPHN, ARID5B, AFF4, DIAPH2, KMT2A, BCAR3, MAPK8, MFSD12, NR3C1, FLNA, SREBF2, TLE4, SRGAP1, MKI67, MT-ND2, PIK3C2B, ILF3, ASS1, JUP, LPP, IGF1R, DST, PEG10, ARID1B, SLC7A5, ANXA2, MYOF, SDK1, SP1, NAV2, TAOK3, CLU, VMP1, B4GALT5, UBR4, TRIO, COBL, PXDN, IPO7, NIBAN2, CACNA2D3, HERC4, PIEZO1, AGRN, BSG, ARID2, COL5A1, ILRUN, ZBTB35, GLCCI1, PRSS23, ADK, FNDC3B, BICC1, SLC35F3, SORCS2, AKAP13, ZMYND8, WNK1, PDE10A, UBE2E2, SEC16A, CPS1, ACTN4, KLF5, PALLD, SMAD2, HDAC4, NACC2, ITGB1, CPLANE1, CSTPP1, SCD, EPHA6, PTEN, STOX2, PLD1, PTPRM, GOLGB1, GSK3B, SLIT2, STAG2, RRM2, LIMCH1, SGPP1, CTNNA1, PSAP, FTH1, MINK1, KYNU, MT-ND4, SMYD3, RNF213, JMJD1C, P4HB, FAM13A, AGO2, EXT1, BCAS3, ERBIN, PUM1, TFRC, TENM4, ITPR3, RPS2, VAV2, B4GALT1, TLN1, AUTS2, WDR70, TBL1X, RPS4X, TLL1, NSD1, EVA1C, TXNRD1, TAPBP, LIMA1, KAT6B, ERGIC1, ANTXR1, RORA, SLC38A2, C3, SNX25, MT-ATP6, NFIC, EFEMP1, MDM2, NHS, MET, VIM, RAP1B, HACD2, LOXL2, MAGI1, FADS1, PLCB1, OGDH, TGOLN2, NONO, GALNT2, ATAD2, HP1BP3, TMEM178B, MAP4, MYH9, ADARB1, ARL15, YAP1, MEGF9, DLG5, EGFR, KIF13A, PRPF8, TGFBR3, VCL, MT-CO3, SPTAN1, TFAP2A, ACTB, TRERF1, KCMF1, CRIM1, DUSP16, RABGAP1L, WWC1, TTYH3, BBX, ZNF148, REEP3, SND1, AKT3, AMBRA1, RHOF, H1-0, IGF2BP3, MYCBP2, KDM6A, TMBIM6, MSI2, FBLN1, STARD13, RACK1, SMOC1, LARP4, SLC12A3, SMAD3, PCBP2, UBE2H, EPB41L1, SPEN, ITPR1, CALU, KRT7, CELSR1, NUP98, PHC3, HPCAL1, IMMP2L, APP, CDK6, NLGN1, UBE3C, KRT18, TANC2, LIFR, PRKCA, FLNB, TNRC18, DOCK5, NUP210, PPP1R15B, IQGAP1, PPHLN1, MT-CYB, TKT, RAD21, GOLIM4, TTC7A, EIF4EBP2, STOM, SMCHD1, LAMA5, TIMP2, MT-ND1, PIGT, SPTBN1, OSBPL10, BCOR, PLEC, MYO1E, AHNAK, CMSS1, MCU, GPC6, SBF2, CARMIL1, TPM4, ZNF609, PRKCE, CDC42BPB, KRT8, COL5A2, ST6GALNAC3, LRP1, PIEZO2, PDE3A, NFAT5, PKM, GNB1, WWOX, USP48, MRTFA, CAPZB, SLCO3A1, MYPN, APBB2, EEIG2, MT-ATP8, EGR1, FTL, ATP1B3, EEF2, PXN, ATP9A, SORBS2, ARHGAP23, SYNE2, NFIA, WDR33, AFAP1, PTK2, CUX1, ANO6, CDYL2, DAP, TMEM135, IARS1, RBMS2, KANK1, PLS3, DTNA, DNAH14, ACTN1, CHST3, ITGB5, FSTL1, MICU1, GRAMD1B, MT-ND5, BASP1, CLIP1, PITPNM2, KMT2C, CHD9, UBE4B, SRPK2, SGMS1, MT-CO2, CRTC3, SH3BP5, LMBR1, MRC2, ADCY9, HSPG2, ZFHX3, GAPDH, SPATS2, MYO10, SIPA1L1, TM4SF1, IGF2BP2, MAML2, CD55, RBM26, CENPP, ITSN1, PDE7B, GPRC5A, PPDPF, KCNQ5, SLC38A1, STAU1, EEF1A1, SKIL, FNDC3A, TUT4, LGALS3BP, RAPGEF2, PTPRJ, DIP2B, USP9X, TNS3, PTPN14, HEG1, RPL37, ALPP, CD46

Column: CPR-59-e70148-s003.xlsx-Y_control_markers-Unnamed_0
Genes (143): DAG1, CREB5, MT-ND1, IMMP2L, FHIT, MT-ND4, HCFC1, PRKG1, SLC7A5, MT-CO1, BCOR, COL12A1, RPS4X, CENPP, BRD4, SLCO3A1, GMDS, HSPG2, ALPP, LIFR, MT-CO2, FNDC3B, TSHZ2, PKM, MYO1E, GPC6, TRIO, LPP, SFPQ, COBL, KYNU, LIMCH1, RACK1, NHSL1, AKAP13, PDE3A, ROBO1, ADARB1, AGAP1, GALNT2, PTK2, MT-CO3, FANCA, IQGAP1, PTPRJ, MT-ND2, EGFR, KMT2C, SND1, DOCK5, CNOT1, MYCBP2, RAD51B, LRP1B, RPS21, RORA, ARL15, WNK1, CMSS1, PTPRG, SDK1, HS6ST2, FOXP1, ACTB, ATP1B3, NID1, PALLD, DOCK3, SBF2, DST, NLGN1, PLEC, TIMP2, KAZN, MT-ATP6, COL5A1, GSK3B, NCOR2, AUTS2, PLCB1, SCD, ILF3, MT-ND3, KCNQ5, TIAM1, AHNAK, FAF1, DTNA, CUX1, MAGI1, ADK, EDA, TMEM178B, LAMA5, PBX1, MT-ATP8, IGF1R, MT-ND5, ARID5B, KANK1, BCAS3, POLA1, ZBTB20, CRTC3, WWOX, RPS2, DACH1, FTH1, MT-CYB, TEAD1, HNRNPC, EXT1, NHS, TENM4, AFF1, CPS1, SLIT2, MSI2, PDE4D, PABPC1, EEF2, ST6GALNAC3, BASP1, MAP4, CMIP, PLS3, RPS6KA2, EPB41, AMOT, JMJD1C, DNAH14, GAPDH, HERC4, SRRM2, MT-ND4L, BSG, CDYL2, SIPA1L1, PDE10A, SPEN, ROBO2, RPTOR, CD55

Column: CPR-59-e70148-s003.xlsx-Y_control_markers-gene
Genes (142): SPEN, GALNT2, CPS1, MSI2, HS6ST2, NLGN1, LRP1B, SFPQ, POLA1, LIMCH1, AUTS2, BCOR, BRD4, TRIO, EXT1, SRRM2, BCAS3, IQGAP1, AGAP1, MAP4, EDA, CMSS1, ALPP, MT-ND4L, EGFR, ATP1B3, FTH1, GPC6, ARL15, KMT2C, BSG, MT-CO1, PBX1, FHIT, TEAD1, MT-ATP6, LIFR, CENPP, IGF1R, CUX1, RORA, MT-CO2, PRKG1, NCOR2, ILF3, FANCA, AKAP13, PKM, DOCK5, WNK1, ADARB1, MYO1E, SND1, NHSL1, TSHZ2, SLCO3A1, AFF1, PLS3, TIMP2, LPP, NID1, HCFC1, SIPA1L1, RPS4X, KAZN, MT-ATP8, SCD, FOXP1, PLCB1, DOCK3, HERC4, MAGI1, TENM4, TMEM178B, DNAH14, CD55, RPS2, ROBO1, MT-ND1, ADK, AMOT, RPS6KA2, AHNAK, DACH1, NHS, PTPRJ, FAF1, BASP1, MT-CYB, DST, KANK1, ZBTB20, CNOT1, CREB5, PLEC, PALLD, EPB41, PTK2, FNDC3B, GMDS, RPTOR, EEF2, SLC7A5, JMJD1C, RACK1, GAPDH, DTNA, DAG1, MYCBP2, MT-ND3, COL12A1, PDE10A, WWOX, CRTC3, SDK1, PDE4D, COL5A1, GSK3B, PABPC1, COBL, CMIP, ROBO2, ST6GALNAC3, HNRNPC, SLIT2, KYNU, LAMA5, ARID5B, ACTB, PDE3A, RAD51B, IMMP2L, TIAM1, SBF2, MT-CO3, MT-ND2, MT-ND5, MT-ND4, PTPRG, KCNQ5, CDYL2, HSPG2

Column: CPR-59-e70148-s003.xlsx-YP_control_markers-Unnamed_0; CPR-59-e70148-s003.xlsx-YP_control_markers-gene
Genes (182): STOX2, ST6GALNAC3, AMOT, RABGAP1L, MT-CO2, MYCBP2, MT-CO1, PRKCA, NHSL1, CPS1, ROBO1, RGS7, CDC42BPA, NHS, CACNA1C, HNRNPC, RPS6KA2, TLE4, SLIT2, RBM20, LPP, CMSS1, ARL15, CMIP, NCOR2, PTPRG, SIPA1L1, EDA, GALNT2, SDK1, USP9X, DIAPH3, FOXP2, AFF1, RPS2, MT-ATP8, MT-ND4, TMEM178B, TRIO, PLEC, DOCK5, PSAP, COL5A1, SND1, LRP1B, MECOM, HSPG2, EEF2, SLCO3A1, SLC8A1, CACNA2D3, KYNU, PLCB1, ADARB1, NID1, ATP1B3, CLU, MT-ND4L, TIAM1, KANK1, FOXP1, DAG1, PDE3A, LIFR, PBX1, BASP1, COL12A1, RRM2, CUX1, CDH12, KMT2C, MT-ATP6, WNK1, ZNF804A, EPHA6, KAZN, AIG1, LIMCH1, PRKN, DNAH14, CREB5, PRKG1, COBL, SLC7A5, MED13L, VAV2, MDGA2, MT-ND5, RPTOR, SLC35F1, UBE2E2, HDAC4, PTPRJ, IGF1R, DOCK3, PDE4D, SMYD3, CENPP, LARGE1, CDYL2, MT-CYB, SPIDR, MT-ND2, SPEN, KLHL29, CRTC3, BSG, GNGT1, MAGI1, ARID5B, PALLD, ERGIC1, HS6ST2, KCNQ5, AKT3, NLGN1, PRRC2C, HERC4, JMJD1C, GPHN, MT-ND3, PLS3, DIAPH2, LARP1, DACH1, TSHZ2, ADK, AKAP13, LAMA5, SRRM2, EXT1, GMDS, GAPDH, PC, ANK3, GSK3B, CD55, MT-CO3, LRBA, ZBTB20, AHNAK, GALNT13, ACTB, RANBP17, EFNA5, DTNA, FHIT, TENM4, RAD51B, LMBR1, MAP4, GRID1, ATP1A1, FTH1, PRKCE, MYO1E, ADGRB3, WWOX, PTK2, ROR1, PDE10A, HCFC1, RORA, EGFR, IQGAP1, MSI2, DST, TRAPPC9, ROBO2, GPC6, ALPP, NFIA, SRPK2, AUTS2, HNRNPU, TEAD1, BCAS3, PABPC1, SLC38A1, CNOT1, IMMP2L, POLA1

Column: CPR-59-e70148-s003.xlsx-YI_control_markers-Unnamed_0; CPR-59-e70148-s003.xlsx-YI_control_markers-gene
Genes (128): RORA, PRKG1, HNRNPC, MT-ATP6, PDE3A, DST, PABPC1, TMEM178B, WNK1, BASP1, PBX1, TEAD1, CREB5, MAP4, ST6GALNAC3, LAMA5, CPS1, AFF1, DNAH14, MT-ATP8, NHS, DTNA, EPHA6, CD55, SPEN, PALLD, HNRNPU, TIMP2, ALPP, EXT1, AHNAK, PTMA, MT-CO1, SLC7A5, CMSS1, SND1, AKT3, CDC42BPA, COL12A1, RPTOR, PLS3, IGF1R, JMJD1C, GNGT1, ENAH, ACTB, KMT2A, SDK1, MAGI1, CMIP, KMT2C, GSK3B, MT-ND5, GPC6, CUX1, SRPK2, MT-CYB, BCOR, SMYD3, RACK1, FHIT, ADK, MT-CO2, PKM, KANK1, AUTS2, EEF2, SLCO3A1, CACNA2D3, DOCK5, PLCB1, ARL15, ATP1B3, LARP1, RBM26, SLIT2, RAD51B, CNOT1, PUM1, GMDS, SIPA1L1, MYO1E, MT-ND4L, MSI2, NLGN1, COL5A1, IMMP2L, RABGAP1L, MT-CO3, ZBTB20, PLEC, CRTC3, EGFR, WWOX, FTH1, ARID1B, RPS2, PTPRG, GAPDH, NCOR2, ROBO1, STAG2, KYNU, PDE10A, CDYL2, MT-ND4, TRIO, BSG, USP9X, DAG1, ADARB1, AMOT, HSPG2, SCD, NSD1, BCAS3, AKAP13, RPS4X, MT-ND2, HCFC1, DDX17, PTK2, ARID5B, MYCBP2, FOXP1, PDE4D, CENPP, LIMCH1

Column: CPR-59-e70148-s002.xlsx-Marker_AC-Unnamed_0
Genes (72): PABPC1, AKAP13, KYNU, BSG, MT-CO2, MT-ATP8, LIMCH1, MT-ND4, SLCO3A1, POLA1, AHNAK, BASP1, MT-CYB, ATP1B3, IMMP2L, CD55, MYO1E, DAG1, SLC7A5, MT-CO3, MT-ATP6, MAP4, MT-ND1, SBF2, ARID5B, JMJD1C, CELF1, SND1, TBL1X, WNK1, PBX1, MT-ND3, EEF1A1, MT-ND5, IGF1R, AFF1, HSPG2, PTPRJ, HUWE1, PDE4D, PDE3A, CUX1, FTH1, MSI2, NCOR2, TIMP2, ALPP, CDYL2, STOX2, DOCK5, GAPDH, ZBTB20, MT-ND2, PLEC, KANK1, MT-CO1, COL5A1, CPS1, MT-ND4L, LAMA5, POLR2A, ACTB, DST, PTK2, AGAP1, FAF1, ANKRD11, EEF2, SIPA1L1, COL12A1, YWHAE, TTC28
